Paper: PMC12185805
Gene lists read by software from the paper's tables and supplementary files (Rummagene). Names were converted to human gene symbols, whatever the organism studied; row order is not kept.

Column: 40268_2025_Article_509.nxml-Table_2-Drug
Genes (7): CYP2C8, ABCC2, COMT, SRY, VKORC1, SLC22A1, DPYD

Column: 40268_2025_Article_509.nxml-Table_3-Drug
Genes (6): ABCC2, ABCB1, VKORC1, SLC22A1, CYP1A1, SRY

Column: 40268_2025_Article_509.nxml-Table_5-Drug
Genes (6): CYP2D6, CYP1A2, ABCB1, NAT2, SLCO1B3, SRY

Column: 40268_2025_Article_509.nxml-Table_6-Drug
Genes (5): CYP2C19, CYP2D6, DPYD, NAT2, CYP2C9
